Paper: PMC11861591
Source: Rummagene, which extracts columns of genes from supplementary tables. Genes are given as human symbols even where the study used another organism, and not in the table's order.

Column: 41419_2025_7455_MOESM1_ESM.docx-0-Genes
Genes (6): ATG16L1 ATG5 ATG7 BECN1 RAB33A WIPI2
